Paper: PMC9006524
Source: Rummagene, which extracts columns of genes from supplementary tables. Genes are given as human symbols even where the study used another organism, and not in the table's order.

Column: fmolb-09-787885.nxml--Gene_name
Caption: modification levels of the three sites were upregulated, and the five sites were downregulated (**Table 1**)  Differentially expressed proteins and modification sites (P/N)KNG1IGHG3APOBSERPING1HIST1H4AH3F3C
Genes (5): APOB, H3-5, H4C1, KNG1, SERPING1
